Paper: PMC9243220
Source: Rummagene, which extracts columns of genes from supplementary tables. Genes are given as human symbols even where the study used another organism, and not in the table's order.

Column: Table4.XLS-Sheet1-ID
Caption: Click here for additional data file
Genes (131): AIFM1, ALOX15, BAX, BCL2, BID, BIRC2, BIRC3, CAMK2A, CAMK2B, CAMK2D, CAMK2G, CAPN1, CAPN2, CASP1, CASP8, CFLAR, CHMP1A, CHMP1B, CHMP2A, CHMP2B, CHMP4A, CHMP4B, CHMP4C, CHMP5, CHMP6, CHMP7, CYBB, CYLD, DNM1L, EIF2AK2, FADD, FAF1, FAS, FASLG, FTH1, FTL, GLUD1, GLUD2, GLUL, HMGB1, HSP90AA1, HSP90AB1, IFNA1, IFNA10, IFNA13, IFNA14, IFNA17, IFNA2, IFNA21, IFNA4, IFNA5, IFNA6, IFNA7, IFNAR1, IFNAR2, IFNB1, IFNG, IFNGR1, IFNGR2, IL1A, IL1B, IL33, IRF9, JAK1, JAK2, JAK3, MAPK10, MAPK8, MAPK9, MLKL, NLRP3, PARP1, PARP2, PARP3, PARP4, PGAM5, PLA2G4A, PLA2G4C, PLA2G4D, PLA2G4E, PLA2G4F, PPIA, PPID, PYCARD, PYGB, PYGL, PYGM, RBCK1, RIPK1, RIPK3, RNF31, SHARPIN, SLC25A31, SLC25A4, SLC25A5, SLC25A6, SMPD1, SPATA2, SPATA2L, SQSTM1, STAT1, STAT2, STAT3, STAT4, STAT5A, STAT5B, STAT6, TICAM1, TLR3, TLR4, TNF, TNFAIP3, TNFRSF10A, TNFRSF10B, TNFRSF10C, TNFRSF10D, TNFRSF1A, TNFSF10, TRADD, TRAF2, TRAF5, TRPM7, TYK2, USP21, VDAC1, VDAC2, VDAC3, VPS4A, VPS4B, XIAP, ZBP1
